Paper: PMC7366455 (part 1 of 2)
Source: Rummagene, which extracts columns of genes from supplementary tables. Genes are given as human symbols even where the study used another organism, and not in the table's order.

Column: 12983_2020_366_MOESM7_ESM.xlsx-Torpor_vs_Summer_Active-DEGs
Caption: variation of the two replicates from the same individual (Figure S1), we included all **3**  Additional file 7: Table S3. Details of DEGs identified in each pairwise comparison of four physiological states using edgeR
Genes (755): ZNF711 VGF VENTX KLHL6 MLXIPL SMTNL2 GPR17 SRSF2 LRPAP1 RBM20 MUC5B CEP290 AIMP2 RUBCNL TMEM80 SLC35H1 CEP162 TESPA1 TEF BCAN NFATC4 TMF1 PTGR1 MYBPC2 MT-ATP6 TMEM209 OSBPL6 RMI2 KCTD21 MYPOP ESRP1 SIAE PNKD SOCS1 TF ACE ANXA3 TMEM184B LYZ ADRB1 UBE2L6 CCNE2 C3 SERTAD2 FNBP1 H2AX IMMP2L C2CD4B MYZAP GMNN GATM GALNT8 SHISA4 BAD CLDN12 SLC1A1 LYPLA1 APCDD1 CDC16 RNFT1 TMED8 NFIB TARS3 ZNF274 ARL14 A1CF THEM4 C9 GPATCH11 MAPK13 BIRC5 MELTF SAMD15 CFTR CYP4X1 FAM78A PRSS56 MGAM2 MFAP3 FRMD5 CD7 NTS MUC2 RTP3 ACSS2 SPICE1 SPECC1L FOS PLPP6 EDN1 MYBL2 TRPM6 NUSAP1 CCK IGFBP6 SLC9A2 CDC37L1 CCDC125 MYBL1 POU2AF1 RASGRP3 CKAP2 PIK3CD INSIG1 PI16 ABHD2 ACCS SLC67A2 HSPE1 ITIH4 DUT TIMELESS SURF2 GIMAP8 UCP3 GRAMD1A METTL3 SLC22A5 NOL7 GIMAP7 TP53INP1 FBXO45 CFAP97 CYP1A1 NR0B2 ARG2 AMY2A PIK3AP1 UTY DUSP6 FDX2 SULT1C4 RTN2 FCF1 CTSL IGF2BP3 CYB5D1 ZNF709 TOM1L1 MT-ND4L RHOV POSTN EMP1 C10orf143 MTHFD2 NEURL3 HLA-DOB HSPA8 MTTP DRAM1 MOGAT1 SMPD2 NFKBIA IGF2 GOLT1A ANKRD2 PDK1 RFLNA NT5DC2 KIF18B SEMA4A SLC46A1 FAM180A HCST ZFTA SSTR2 DUSP2 ACOT11 TYW5 IL18BP PARS2 HHIP PPP1R26 FAXDC2 TOE1 RPS6KB2 MORN1 SH3BP1 CCN1 MAP4K5 CCN4 SLC17A4 SLC16A13 PLIN1 SLC12A7 MECOM MAP4K1 PYDC1 GNA15 TM4SF5 GARIN1B GKN2 PLA2G2D TMEM229B FOSL1 XPNPEP2 NAALADL1 SERPINE1 CNDP1 GADD45G ID3 UBE2C GPC1 CYB5R5 NR1D1 TNS4 ADAMDEC1 RRAGD PSTPIP1 THYN1 SLC39A8 PPP1R14A H1-3 GRAP GZMB IGFBP7 CSTF2T GPR162 CIDEA CCL16 HABP2 TPRN FAM222A ABITRAM ORC1 PIF1 HSD11B2 PLXNA2 CDC23 OSGIN1 CCDC90B EBAG9 JPT2 ALB ZNF740 KNG1 PMS1 IL21R GGT1 KLHDC9 COL14A1 ZC3H12A ISG15 POLR3E TFF3 IFI27L2 NLRC5 PUS10 GIMAP6 DGKD PARVG TXNIP SLC35E2B ZNF333 ENOPH1 AKIP1 CAPG DCTPP1 CDT1 MGAT4A RNF186 FAM135A C2CD2L PLOD2 KIF4A CES1 MME PTPRCAP PIM3 SLC35G1 HLA-DQB1 PGPEP1 SH3BP2 ID2 NAA20 NIPSNAP1 RASAL3 PTGES3 MFSD2A NHERF4 ALG5 ACSBG1 IL12RB1 WNT2B URAD PAPLN ABHD1 GRB7 JAG1 CYP2C18 DYRK1B FOXF2 PIGL CPVL MAP2K2 CMYA5 TMEM145 CKMT1A GJB1 BUB1B TMEM65 NCAPG EDN2 SAMD12 PPIL6 RUVBL2 FGR NPC1L1 RPP25 PCOLCE LPGAT1 FDX1 PROM1 IFNAR2 IRAK2 NEIL2 HOXC4 CCNB1 EVI2B GALNT5 MATN2 SLC19A3 CALR3 LMBR1L MXD3 NFKBIZ TUBG2 CYP2U1 COL9A2 UPP1 GPR18 CHIT1 NOSTRIN MKRN2 STEAP4 PIM2 GNLY CD200 IL27RA RHPN2 PRF1 RASGRP2 CCDC157 GBP1 NCKAP1L CYCS TPM4 CD180 IGFBP2 GSTZ1 SFN CYP4F2 CIITA MEAK7 NCF4 HOXA9 LY75 RUNDC3B INPP5B CBLN3 LPCAT4 CAMLG SDK2 CCNG2 ALPK3 CHID1 RIN1 SNTA1 LFNG CENPM ATP2C2 CD6 SLC25A5 GUF1 CLCA4 LAP3 FGG RNPC3 LCP2 IL33R LITAF GXYLT1 MEA1 WDR3 PLAGL2 CTPS1 FETUB CUEDC2 FABP2 SLC25A34 RXFP4 CX3CL1 SLC39A10 UBD MEP1B PLXNB1 ACLY FTH1 RXFP3 COX16 GCG C4BPA CPE POU2AF3 IL32 HPX MBOAT2 CEACAM6 MT-ND3 CA14 ARRDC4 ZNF782 RMI1 TNFRSF8 DNAH3 ADRA2A SLC25A42 CILP XYLB HSD17B1 ACOX2 STOX1 UHRF1 POC5 CIPC GLTP BMP5 FCHO1 PLA2G4F SEMA3F WRAP73 KCTD18 HIKESHI TAF1D LAMB3 HLA-DMA CFI GDF5 RPL36AL TMEM120A CLEC2D LY86 HNRNPH3 HSPB7 RGS19 BIRC3 GPR107 AGMO INO80D ATOH1 SLC13A1 CCDC191 KCNK5 AURKB MGP RBP2 CDCA3 AGR2 RBM19 ADA2 WNT11 PTGDR2 GPR55 F2R KNL1 HSPB1 SLC4A4 ACTN2 TSC22D3 MCM8 SCLT1 NDST1 SEC14L2 PCTP CPT1B MAP3K21 SLC34A3 NUDT12 ARSA RRM2 WDR81 CASP2 CTU2 C4A ACP5 IRF8 MPST SERTAD3 CHDH STX10 BBS10 DEFA1 GPD1 SLC37A2 CERS6 SHCBP1 MFGE8 TSPY1 DLL4 CTRB1 OMA1 SLFN11 IL2RG AQP10 ATOH8 SENP8 HLA-G PPOX FMOD CYP1A2 GIMAP1 CDC20 ARSD PPP6R2 CFAP70 ERCC1 CASP14 NID2 CAPN2 SPSB4 DOCK2 DNAJB2 AQP3 NGEF ALOX15 BAMBI RNF122 KIF21B NQO1 CLPB CXCL14 OSBPL1A CORO1A HOXB9 NAF1 GIP CWC27 SLC22A13 JAK3 ZMYM6 SLC5A4 VMAC SHLD3 SERPINF2 CD3D ITGA6 CD37 MT-CO3 PNCK WDFY4 DDIT3 TOP2A ATP7B G2E3 LAT2 ABCD1 SLC22A7 MANSC1 B4GALT1 LRAT NIBAN2 ATP6V1C2 HBB CLDN23 MKI67 TRARG1 SH2D7 CSRP2 SIAH2 PARP14 RASGEF1B CD5 IER5L CLK1 TMEM158 APOL6 SGK2 LDB3 PAG1 PLK2 RFT1 REG3G TRIM45 TEX264 RPH3AL RAB17 APOA1 KTN1 CCNF RARS2 AQP7 DIO2 SLCO2A1 ZBTB16 ANO2 CLDN2 ZNF597 CLIC3 XKR6 NREP ZBP1 MUC4 GDF9 ADGRF1 WASHC3 UCHL5 CCL21 MALRD1 MRPL49 DNPEP SLC35A1 MAX FCMR RBM26 FOXN1 NPAS4 PKMYT1 TPD52L2 DDX24 ANLN DGKA HLA-DRB1 EFNA2 NIF3L1 ITGAD H2BC21 MASP2 CHRDL1 ADAMTSL5 KRR1 AGR3 SMPDL3A NPHP3 MOGAT2 CTSW DPYD AGBL2 UGT2A3 SPATA22 PDIA6 NFU1 PNLIPRP2 CXCR4 ARHGAP25 ZNF502 CIART CEP97 ALG6 GDPD2 APIP BST1 CD96 SUSD2 SLAMF1 KCNRG MMD ADAM7 INPP5J SMIM24 GSTT2B CYS1 EPOP TMEM61 UBN2 NGDN ENPP3 SLC36A4 MT-CYB PI4K2A DNAJC28 CA3 PRG4 DIO1 ID1 MAP10 VWCE RGS18 OAF ARV1 FZD8 SNRPC COL16A1 FBXW10B ELOVL5 SORD MSLN MESP1 CIAO2A PAQR9 DPT SLC27A4 RPL22L1 COA6 GSTM4 CYP11A1 CHRND LRFN3 ZNF268 PMPCB ALPI HMGCS2 WDR25 ABCA9 GGACT ZSCAN21 B3GNT3 BATF2 FNIP2 CCDC14 ASL LRFN4 CCDC180 AHNAK2 NSG1 HILPDA GCSAM UPB1 PHOSPHO1 EVL EGR1 UCHL3 MCM2 JPH1 FGA SP4 SLC2A5 AP3S2 MUC1 C1QTNF3 MT-ND4 RAB27B CLDND2 LRIF1 NRIP3 IL10RA MT-CO2 ZNF45 HLA-DMB CDCA8 YOD1 DRD2 ZBTB32 LTB ABCC12 ENTPD8 SLC39A5 DACT3 OTOP3 ALG3 ALAS1 KIF24 CEBPD DHFR E2F2 NT5E

Column: 12983_2020_366_MOESM7_ESM.xlsx-Arousal_vs_Summer_Active-DEGs
Genes (774): CLCA4 EMG1 TMC7 DIO2 IL2RG PCTP CSTA ACE TM4SF5 ARHGAP30 HES2 KCNE3 GNA15 SLC19A3 PPP1R16A PHOSPHO1 FOXS1 FGR PYGL SH3BP1 ALPI REP15 CCNA2 PPP1R3C CAMKK1 CD34 APOH CASP1 UBE2V2 NFE2L3 SDC4 LIPA TFRC FHOD1 IL32 KRR1 LPCAT3 ALKBH1 HLA-DRB1 TEFM IFI6 CPO ADSS1 PPP1R14A SEMA5A CHRND EDN2 TMEM184B GLTPD2 RAB30 DZANK1 CD79B EEF2KMT IL21R TMEM120A NAF1 ELP5 GJB3 F11R ISG15 APOBR HOXB9 ABCD1 IRF8 SNX21 IFIT1 SPP1 PLSCR3 ADSS2 ZNF552 IFI44L NIPAL1 CX3CL1 GPSM3 PLXNA2 PAQR9 C3 HOXC8 AFG2B IYD SLC16A5 CDR2 SBK1 RAP2A FKBP3 GBP1 ZNF608 DDIT4 ATOSA RGS14 CREB3L2 ACHE ISG20 AHNAK2 SLC35G1 MTTP MAP4K1 SLC35H1 GATA5 VILL NOL7 FCHSD1 RHOV SLC46A3 MED4 ABHD17B ANKRD2 COL14A1 PDCD4 DLGAP5 TPM4 JPH4 MYC UBD TRAF3IP3 TM6SF2 ALDH18A1 PPP1R13L MFNG ARPC1B ST14 CD79A CERS6 RSAD2 CD180 ASAH2 CGREF1 COL9A2 TSEN34 SFN ZC3H12C CYP27A1 C1QTNF4 UGT2A2 KTN1 SLC30A10 YOD1 SHLD3 SCN4A GBP5 ITIH5 SETD7 GPR107 ZDHHC23 CCL16 FGD2 SLC39A4 ACTA2 CYP1A2 ITSN2 DUSP2 MXD1 VMAC SHROOM1 B2M OTUD3 PRF1 KCNK10 CD36 C4A OBSCN CYP4X1 UNC13D DAPK2 MBOAT7 SHPK SOX6 TF CYP4F2 IL6R HNF1B TMIGD1 AQP10 MANSC1 DOK2 CDC37L1 FMOD NUDT7 CEACAM6 KLF5 NQO1 LRIF1 FAXDC2 DIO1 IL18BP ZFP90 LBP ZNFX1 BCAN RGS19 CIPC ANKRD9 CYBB CD53 HOXC6 LAD1 AK6 B4GALNT2 AIMP2 PARP14 CLEC2D SYK IL17RE IL17RC NR0B2 TESPA1 MECOM BATF2 SEC22C EPHA2 PCK1 AZIN2 ITGAL PNLIPRP2 TMC8 NAALADL1 KDELR3 ST6GALNAC1 SLC27A4 TST VAV2 FGD6 SLC34A3 CFI GNLY TSPAN12 RHOBTB1 SLC22A7 NAPSA SERPINA1 GLTP SPATA22 NPHP3 ANGPT1 GDPD2 HELZ2 C1QTNF3 KLF15 HSPH1 TMEM229B HLA-DQB1 RHBG ZNRF2 SLC25A22 ALAD SSH2 MELTF LY86 AQP3 LIF FRMD5 RNF186 CR2 ANXA3 MYPOP DUSP8 TMT1A GMIP CD40 SEMA4A SLC35E4 BRIX1 ABCG8 MFGE8 F3 ATP8B1 DLL4 NSUN6 FGD3 HOPX AHCYL2 NHERF4 RIMKLB RELN CLDN2 ENTPD8 ZC3H12A XRCC5 EEIG2 MTMR11 SORD DCTPP1 EXOC6 PHLDA1 DENND11 IL12RB1 CASP14 SDR39U1 CERS4 DYNLT3 CLTRN CD74 IFFO2 SLC66A1 IRAG2 BST2 ADAMTSL5 SREBF1 TAF1D HAPLN4 SLC39A5 PCDHGB7 TNNT3 PCOLCE PTGES3 C3orf85 TMEM145 RPIA FMO4 IGFBP2 EIF1AX TRIM38 CES1 TAP2 HLA-C RBM20 RMI2 FAM107B CIART SUN1 OSBPL1A TIPE3 CHPF2 CLPB DNTTIP2 IKBKE PAX5 HOXA9 VKORC1L1 MX1 NEIL2 CEACAM18 UGT2A3 PBK SHISA4 ABCC2 CYP2S1 RPL36AL MYB ARHGAP4 FAM184B FDX1 MT-ND4L XKR9 ENOPH1 KMT5C APOL6 PLIN4 RFX5 BCO1 PTGDR2 DOK3 MYH1 YIPF1 SAPCD2 NHLH1 NCKAP1L CARD11 SLC22A13 OSBPL3 SYT8 C10orf143 CYP2C18 VNN2 TGM1 STEAP4 IFI27L2 RASA4B PLCH2 S100G ARL14 SMIM24 IER3 HSPA12A HIC2 RTN2 MTHFS ARHGEF15 STARD3 ZBTB32 DPT CKM MYO1F ACLY SIAE BTC AOC1 CCDC125 UCHL5 CUEDC2 FCRLB CPXM2 GSTT2B CTSS GRAMD1A TMEM106C FMO2 ZNF274 CCDC88B GCHFR CA9 PSMB8 GC AP1M2 CIITA SSB VAV1 RNF125 ERAP1 ENPP3 TXNIP NAIF1 SLC1A1 GGH COA8 GOLT1A ADGRF1 NIPSNAP1 PSMB9 MFSD2A PRSS56 SERPINE1 USP18 DRC1 ADAP2 SLC22A5 PANX1 POSTN PLEKHN1 FAIM LPIN2 ERN2 HVCN1 MOGAT1 FAM114A2 P4HB PCSK7 ZMYND15 HOXA7 SLC12A2 GMNN ZNF385A NUFIP1 CYP11A1 NTN4 FBXO45 HCST PPP4R2 WDFY4 BOK RIN1 IL17RB MME NEK1 TNNC2 SBNO2 RASSF2 CFAP97 ALB LY75 PDE6G CTPS1 MUC5B ABCC5 ADIPOR2 SLC28A1 ALPK3 FAM151A RUBCNL SLC11A1 SLC25A48 REG3G TP53I13 B4GALNT4 LAT LYVE1 GRHL2 ZBP1 LRRC61 UBA7 SLC5A12 VWCE SIGLEC1 GUCA2A EFNB1 HPGD RASGRP2 GATA4 MCM4 CCL21 IGF2BP3 ATP7B GPR17 SPOCD1 CDCA3 TMEM140 CD37 ICAM2 HPSE CCNB2 IFI44 FAM3D DAPK1 CFTR FOSB TNFAIP2 CCKAR MAP3K5 SPIB MLN PPIC HBB SIGLEC14 NABP1 HLA-A F13B WDR53 JAK3 NT5E RRS1 PLA2G12B ITGB2 SIDT2 ZAP70 MYBL1 ITGAD HLA-B MYO1G MYBPC2 C1QTNF6 FABP2 DDIT3 ALS2CL ACAD11 GLA MGP KHNYN LMTK1 NEURL3 PDE7A NLRC5 ABRACL SYCP3 NDST1 NFU1 CLEC17A TMEM253 SPRED3 DYRK1B UBALD2 SERTAD1 SMARCA5 TFCP2L1 PDK1 TNNI2 OASL PMS1 RBM41 RFC2 MYRF GRAP DACT1 C4BPA PLXDC1 KCNF1 PCDHGB5 SLC66A3 MLXIPL SLC13A1 HES4 ZNF709 ALOX12 ALOX15 GPATCH3 KRT7 ELOVL5 PDZK1IP1 RAB27B SEC16B ARID3A ACVR1B TNFRSF8 ABCC12 ABHD6 UGDH MAL AADAC WNT2B KCNAB2 PLD4 UBE2L6 C6 STOML1 DNAJC17 ADCY7 ACCS CHAC2 HLA-DOB CDC14A ESF1 CSMD1 SLC23A2 BBIP1 MUC4 URAD FCAMR GRB7 LIMD2 KCTD6 SLC2A12 PIEZO2 CLDN8 CD83 EHF CASP10 IL4R DHRS9 FCHO1 LMBR1L PI4K2A CD7 ZDHHC21 TYW5 P2RY2 CYP1B1 HLA-DMB TIPE2 PARVG MYOM3 MAFG SPSB4 MOGAT2 ING3 CHST7 TRIM25 CLDN15 RASL12 APCDD1 TAF13 SH3BP2 HLA-G APPL1 TMEM106A KIF21B APIP SLC5A5 PLA2G4F AHDC1 MAPK13 IL13RA2 CKAP2L BMP1 NFIB DNAL4 SVEP1 FOXF2 CBLN3 MASP2 ID1 C2CD4B RARRES2 ARSA CHGA FZD7 AP3S2 IGSF23 PRXL2A BAMBI TRANK1 SSR4 POLR3E CENPA TET2 CARMIL2 NMNAT3 NRTN PCNP S100A14 SUCLG2 PM20D1 ASCC1 TMEM11 IRF4 CREM CSF1 RELT ACSL5 SLC5A4 RALGDS C1QTNF12 DUOX2 MFAP3 SH2D7 SNED1 CST3 B3GNT3 HLA-DMA LGR4 COBLL1 PPOX SLC23A1 CHIT1 KATNIP PLA2G7 AMN MT-CYB COL16A1 XPNPEP2 SAMD12 PDSS1 FSCN1 LAP3 PTPRH FMNL3 TAP1 TIGD7 ORMDL3 CCDC91 MT-CO3 SLC29A4 SLC9A2 RBP2 AGMO FGF11 HIC1 SLAMF6 FRAT1 SMIM14 PDX1 REG4 SLC40A1 ZNF740 IFNAR2 PLA2G2D PLOD2 CITED4 PDLIM1 OLFM4 GPA33 CCNI2 PIK3CD TRIP11 SCNN1A TRAF2 FCGR2B MALRD1 POC1A CYTH4 RTP3 CDCA2 HLA-DQA2 AGR3 TMEM65 MATK REC8 EXOC3L4 THEMIS2 PCYT2 BCL3 DDX24 TMEM252 SEC14L2 NFKBIZ MT-ATP6 NPC1L1 ABHD1 ABCG5 SAMD9L NME6 CPLANE2 NGDN ADGRB2 PIK3R5 MAFF

Column: 12983_2020_366_MOESM7_ESM.xlsx-Winter_Active_vs_Summer_Active-DEGs
Genes (222): PDE6A ANXA3 SEC22C CD74 ITGA3 TPM4 SIRPB2 DGKQ ANKRD2 SLC35H1 CST3 LPCAT3 OTOP3 TMC4 SULT2B1 PIK3AP1 ASL ADPRH CIITA P4HB COL1A2 ALDOB MOGAT1 SEC16B MATK SURF4 BARX2 PIK3R5 PHOSPHO1 ENPP3 STARD3 RPIA SIRT7 SIDT2 MYRF LRRC37A2 HLA-B FAXDC2 OGFR PKMYT1 MYO5C RRAGD CYP2U1 HMGCS2 ARSA FGD6 SLC52A2 TF ATOH1 ZBTB22 EFNA2 CFI REV1 ABCD1 MFAP3 PLA2G15 TNFRSF12A PHLDB3 RAB30 CIPC UBE2C ARID3A SYNPO ACSL5 SLC22A7 CARD10 ZBP1 TET2 PDE6G TRAF4 SLC22A13 PPOX HLA-DQA2 IL17RC CDR2 CX3CL1 YOD1 NTN4 PI4K2A CES1 PDCD4 GBP1 KARS1 ATOX1 MPST SERPINC1 HERC4 CD7 TMEM184B TNFRSF14 DIO2 ACLY PRSS56 SLC39A10 KHK REP15 OSBPL1A DDX24 AQP10 HLA-DRB1 RBP2 SGK2 GNA15 SH3GL1 CCDC125 PLA2G4F PNLIPRP2 TAP1 CACNG4 IL2RG LRRC61 TXNIP KIF21B CD36 PSMB9 PPP1R16A ENTPD8 TMEM176B CSTA LIPA ZNF274 SH3BP1 CGREF1 IFNAR2 MUC5B CEACAM6 RORC CSRNP1 LAP3 C2CD2L GATA4 DGAT1 NT5E NLRC5 GRHL2 HLA-G TFCP2L1 THEM4 MEA1 B4GALT3 GOLT1A MTTP MAP2K2 MOAP1 GATA5 SMPDL3A MYPOP PC UBE2L6 IRF4 PRND SAC3D1 CYP2S1 EPHA2 SYK PRXL2A USP21 RIN1 GNLY REG3G UGT1A6 PSME2 MTA1 TMEM120A ENPEP UBA7 DOLK NSG1 PTPRH APOL6 GGH C3 FERMT1 IKBKE SLC27A4 MFSD2A CSNK1E SFN BAIAP2L2 HLA-DMB C1QTNF6 SACK1H MELTF NEURL3 NR2F6 CHGA HLA-A ELF4 SLC13A1 ACE NDST1 MTUS1 SMPD2 WNT2B XPNPEP2 C4A DNPEP CITED4 TMT1A GDF9 ISG20 EMG1 PPFIBP2 CBLC TICAM1 PLXNA1 NUCB1 UBD ALB PFKFB4 CLDN8 IL4R STXBP3 ALAS1 HSF1 FCHSD1 HLA-DQB1 FER1L6 STYK1 OSBPL3 ADGRF1 SOAT2

Column: 12983_2020_366_MOESM7_ESM.xlsx-Arousal_vs_Torpor-DEGs
Genes (277): ITGB6 CA9 DDC ANKRD2 NABP1 PCSK1 LYZ GPATCH11 TFCP2L1 TMEM79 ESM1 NOCT CDCA8 GIMAP8 AHSG FAM151A CNDP1 BEND3 TMEM252 SLC47A1 KIF4A UGT1A3 CSTA ITIH3 ACTN2 F3 SULT1B1 HSD11B2 ABCA6 TOP2A RFT1 TNFRSF11A PCYT2 CLDN4 TMEM158 MAP3K21 S100G CKMT1A PCK1 RGS13 CD79B REC8 PIK3R5 SCARB1 PPP1R1B CA3 ANGPTL4 BTBD16 GATM TRARG1 CYB5R5 PSTPIP2 KLF15 ANGPTL6 TF TMT1A HSPB1 FOXN1 TIGD6 ENO3 CCN4 CCKAR SLC46A3 PSAT1 SCNN1G UNC5B RASL11B CCDC157 TSEN34 CKAP2L RBMS1 CLTRN CTSL CHPF2 MXRA5 NFKBIA EIF4EBP3 TSC22D3 PLIN1 PIM3 GDF5 OAF FOSB CCDC14 SLC25A5 ITGB8 SIRT6 H1-3 DDIT4 COA8 MYOM1 KLHL17 CKS1B PTGS2 SHROOM1 PPIL6 IER5L FAM180A OSBPL5 GGT1 EGR1 WWOX CCDC51 IP6K2 BMX MYBL2 PLA2G7 NAB2 HPX G6PC1 MESP1 PAPLN MKI67 SFTPD A2M TRPV3 GPR37L1 PLCH1 PTGIS AKAP7 RBM11 ABCA9 ARRDC4 CKM DPYD HPGD CHAD POLR2C CCL25 MYB ZNF593 SLX4 IRF5 SERTAD2 SLC25A24 OSGIN1 S100A4 CSF1 DHX58 C4BPA ERCC1 CD79A GPRC5C ARHGAP35 JPH1 IDH3B IKBKE CHRM1 PEX11G CYP1B1 PLK2 FAM222A AQP7 KIF11 DHCR24 SLC36A2 MFAP5 TST BANK1 REG4 ALB B4GALT1 A1CF ACSBG1 HHIP IMMP2L TNNT3 ADAM7 KCNE3 TMEM61 SPP1 UBE2C SLC25A34 SHTN1 DRC1 COL4A3 EDN1 SERPINA1 TSPY1 GDPGP1 TRIM68 CHRND MUC13 SLC35E2B ZBTB16 SPOCD1 OASL GCHFR MISP3 NSUN6 PLPP6 APOC3 ISX KRT7 ISG15 CMYA5 CCNE2 F13B SYT8 SEMA3C ATG16L2 BEST2 XRCC5 DACT1 EDNRA MPZL3 MYH1 TRAF3 FGB LAMB3 DNAH3 DEFA1 TEAD4 RNF152 CPED1 AQP3 ZFP36 AGR3 ALOX12 PAX5 SUN1 CHST6 MX1 SLC29A3 DBP MGAM2 POLDIP2 IGFLR1 NPAS2 UCP3 OLFM4 TMEM231 THEMIS2 E2F2 CPS1 THTPA HOXC8 OTOP3 FKBP5 ALOX5 TNNI2 AMY2A FAM89B CPXM2 SLC41A2 DAPK1 CEBPD ADRA2A CDC14A CLIP2 FGA SCNN1B FOXS1 FHOD1 SLC25A42 REG3G CR2 MYL11 HIC2 DHRS3 MMD OTC HP IZUMO4 RGN DGAT2 HES4 PLA2G2A H2BC21 UBALD2 SLFN11 ADAMDEC1 CSMD1 CLDN23 GALNT6 ABCA8 RASL12

Column: 12983_2020_366_MOESM7_ESM.xlsx-Winter_Active_vs_Torpor-DEGs
Genes (332): NABP1 LMTK1 F13B UGT1A3 PAPLN MUC1 SCNN1G GAL GADD45G PCDHGB5 TNFRSF12A XPNPEP2 TM4SF4 ANXA13 TMT1A LFNG SMPD3 ALDH1A1 SIK1 CDO1 MPZL2 SLC5A5 ADGRD1 GLI2 GARIN1B F3 CHST6 MKI67 CLK1 TESPA1 ACSBG1 PMAIP1 MEP1A GLT1D1 GRIN1 DLL4 CCL21 KNG1 SHB MDK TESC WDR48 METTL27 GOLT1A HNRNPH3 GINS3 PLIN2 GALR2 HSD11B2 ACOT11 MRPL49 GRB7 EXOC3L4 FGB SLCO2A1 ABI3 GIMD1 MYOM1 CCNE2 CHKA ZC3H12A NEIL2 TNFRSF14 SUSD2 SLC5A9 PIM3 TSKU MLIP HABP2 KIF24 OSGIN1 UGT2A3 MRPL18 IKBKE HOXA9 EDNRA KIAA0930 ANAPC5 ASAH2 TP53INP1 DMRTA1 ST6GALNAC1 IGFBP2 RASSF8 PRTFDC1 DSC1 METTL23 TF SLC22A7 SERPINA1 FCAMR APOA1 HMCN2 SCNN1B ZFP90 ITIH3 GLTPD2 CPS1 PRDM16 SOWAHD NOS3 SUN1 UNC13D ERBB3 PSMB1 CASP2 EFNA3 ATG9B ANO7 GIP CCL25 PPP1R1B SPRED3 DCK TNFRSF8 MYRFL WIPF3 SLC5A12 MCM8 CTRB1 MIMS1 FAM222A NPAS2 RHOBTB1 HBEGF CYP2W1 BANK1 TMEM101 CLSPN LRRC37A2 FKBP4 DND1 FOS ZBTB16 SLC18B1 UGT2A2 UBFD1 BCAR3 REEP6 RGN ACY3 RECK RBM14 SLC22A13 CHRND APCDD1 ID3 HSPH1 HSPE1 ENTPD2 GZMB SLC27A2 RNF152 RBM24 PLK2 LPAR6 TMEM98 EFHB PLA2G2A TEKT3 ASPRV1 PI16 FABP2 LRFN4 SEC14L2 EDN2 AQP3 C1QTNF3 HLA-DMA FGA SEMA4C HOXC6 GAREM1 IFNLR1 PM20D1 FA2H CLDN5 NR1D1 IFIH1 PAG1 SCML4 SLC7A11 CBLN3 DNAH10 MSX2 PCDHGB7 DGAT2 ID1 SGSM3 QPRT PDE7B C2CD4B UGT1A1 LAMB4 DEFA1 SLC7A4 RNF186 LY6D TMEM184A UGT1A10 USP54 PDE6A PHOSPHO1 SMIM24 NPC1L1 ATOH1 WFIKKN2 SLC23A1 MALRD1 RPH3AL MAP3K21 G6PC1 CFAP157 ABHD2 GBA3 EGR1 NR0B2 A2M HMGB2 AQP7 SHLD3 LRAT PHYHIPL H2BC21 CIART SLC2A7 CACNA1D MEST DGKQ ALB ADAMTSL5 NAALADL1 GSDME PTGDR2 SERPINC1 CEP128 LY75 GDPD2 TMEM158 SLC22A5 SAT1 APBB3 HPX TIMM29 OTOP3 TCF7 CPNE6 PDE4C HIP1 SLC34A3 SYTL3 ADGRG6 ABCC2 FRZB TSC22D3 MLN FGF19 UBAP1L TMEM170A CYP27A1 ZNF256 NUAK2 GALM HSPB1 MGAM2 MME SLC35E2B AQP10 RNF128 TMEM86B FBXL7 CYP2C18 CYP24A1 PLA2G6 TMEM37 SERTAD3 DDHD2 ATOH8 BIRC3 UGT1A6 CHIT1 CCNG2 TM4SF5 ABCG8 TESK2 ABCA8 PCDH18 TCN2 CPO CASP14 SFI1 CTH CBX4 EFNA1 OTUB2 CYP2J2 DACT3 HP BGN EHF SERTAD2 TMEM229B ZCCHC3 SLC5A4 TMEM145 HSPA8 TGFB1 UCP3 SLC25A34 MMRN1 DRC4 GJB5 ITPRIPL1 ITIH5 BEST2 MGAT3 MNX1 PNLIPRP2 QPCT SHF BST1 AHSG CD22 GGT1 CRYAB THBS4 MAT2A GOLM1 GRPEL1 ATP7B KIT HOXC8

Column: 12983_2020_366_MOESM7_ESM.xlsx-Winter_Active_vs_Arousal-DEGs
Genes (314): NPAS2 DNAH3 RGN ASNS POMGNT1 RASL12 TRIB3 LUM ENOPH1 SLC22A7 MSX2 WEE2 TIPE3 SCARA3 MRPS35 MMRN1 ZNF692 EFNA1 SATB2 INPP1 CHST6 LPCAT2 CPO SLC2A7 HSPE1 PPP1R1A ABCA9 VAT1 FFAR4 DRC4 MGAT3 CXCL16 DCDC2 GCHFR RELB BTC ZNF385C SLC2A9 RGCC HOXC6 ISG15 KCNK10 HOGA1 NFKBIZ ABCC2 SLC25A4 IQANK1 MYOM2 ANO7 RILPL1 HDHD3 ENPP2 ARHGAP10 IL13RA2 RARRES1 PRUNE1 TBC1D4 USP18 UBE2QL1 FAM185A POLR2C SPINK4 MNX1 TMEM86B ITPRIPL1 NOX1 CCT2 ASTE1 SPP1 FST ARSB HMGB2 LSS DNAJB2 LYVE1 EFHB FAM217B LBP PDE8B SEC23IP ZNF277 HEATR5A ARL15 SERPINA1 SLC46A3 GSDME CACNA1D GPR146 GLT1D1 UCP3 HTRA1 KCNN4 CYGB ASCL3 MPDU1 CPXM2 MYBBP1A MCM8 TMC7 COBLL1 PIEZO2 UGT2A1 LY75 NPHP3 SETD6 DRD5 SLC5A9 MESP2 CEP162 MLIP SPNS2 SGSM3 THRB C10orf143 CPLANE2 PTPN21 IL33 FRAT1 ALG3 HAUS5 PDX1 MALRD1 SULT1B1 CHIT1 SLC9A2 ASAH2 PTER HYKK MTMR11 CBX4 PM20D1 MPIG6B CA7 RYR2 CSMD1 CSTA SEC14L2 ST3GAL1 GALR2 LARGE2 PTPRU SLC7A4 CTLA4 HSPA8 WFIKKN2 KCNE3 IFI6 NCOA7 TNFRSF8 COL3A1 ADGRG6 GINS3 ST6GALNAC1 TKT FOSB PHYHIPL LYPD1 IFI44 TFCP2L1 SPATS2L NAALADL1 SLC5A5 SLC5A12 L3MBTL4 GGH LOXL3 HTR1D PACSIN3 GRIN1 SLC16A5 CTSL ITIH5 MUC4 RORC APBB3 UGT2A3 HK2 HERC6 CLDN3 TMTC4 SLC30A2 OAS1 FAM180A HOXC8 ZNF142 TLCD4 CD36 HOXA7 OTOP3 PLOD1 LSM4 GOT1 PNLIPRP2 NOXO1 THEM6 FAM89B GRPEL1 SHB RXFP4 TESPA1 C2CD4B CPNE6 CD200 MTIF3 CS LRIG2 CYP2U1 SUSD4 TMCC1 EIF4EBP3 GSTA2 LAMB4 GRAMD1B RNF186 FAM151A GSDMB AOC1 ABCA1 COL27A1 PTGS2 OSBPL3 DNAJC17 CYP1B1 OAS2 FBXL5 CCDC166 SLC22A13 WASF1 TRMT6 MESP1 DNASE1L3 NUDT16 CDO1 RPH3AL TCN2 SNX3 CLDN2 NME6 IFI30 S100G PLIN2 JMJD8 FRMD1 ADGRF1 NTS ADGRD1 ALAS1 POSTN ATP7B SPOCD1 EPHX2 SMPDL3A SGPL1 NSG1 ITGB7 WRAP73 ADRA2A ALOX12 ACSF2 AP3S2 TSPAN1 CTH GDPD1 GC CEP128 SLC18B1 REG4 PGM2 MED23 OSR2 GPRIN3 REPS1 SFI1 CCL23 GDF9 UNC13D NQO1 EHF KIF26B A4GALT CD22 NSDHL GOLM1 TM4SF4 DACT1 PIK3R5 ZSWIM1 INSR ARSG UGT2A2 SUN1 IFI44L CARD10 EIF4EBP1 MAN1A1 ANXA1 B4GALT1 RSAD2 GAL PRTFDC1 GDPD2 SLC34A3 LY6G6C LMTK1 MUC16 HSPB7 DMRTA1 HSPH1 P2RY2 HOXB9 LY6D CAMKK1 SPSB4 NR4A1

Column: 12983_2020_366_MOESM9_ESM.xlsx-Table_S5-Table_S5_Results_of_WGCNA_module_identification_among_1614_DEGs
Caption: in all six comparisons, a total of 1614 DEGs were retained (Fig. 2b, Table S**5**)  Additional file 9: Table S5. Results of WGCNA module detection of 1614 DEGs and mean log2CPM of DEGs in each of the four states. Table S6. Gene ontology (GO) terms enriched in DEGs identified in each pairwise comparison of states. Table S7. KEGG and Reactome pathways enriched in DEGs identified in each pairwise comparison of states. Table S8. Summary of KEGG and Reactome pathways and GO terms enriched in DEGs in each WGCNA module. Table S9. Details of DEGs included in PPI network of module TP-M9 associated with Torpor. Table S10. Details of DEGs included in PPI network of TP-M10 module associated with Torpor. Table S11. Details of DEGs included in PPI network of module AS-M1 associated with Arousal. Table S12. DEGs upregulated in winter torpor relative to summer active that were shared by the three tissues (intestine, liver and brain) in Rhinolophus ferrumequinum
Genes (1535): NCKAP1L EHF CCNG2 DGKA CRYAB SSTR2 C3 CLDN15 GRAMD1A DHFR LY6G6C PLIN1 GMNN SLC46A3 ZBTB32 SGSM3 DNAH10 ATP8B1 MBOAT2 LY75 BANK1 CD83 SIGLEC1 LRIG2 SNX3 REG4 HOXC4 EEIG2 SEC23IP SLC39A8 SLC25A48 CIPC SOCS1 NUDT16 PARP14 MLXIPL ICAM2 HOPX NIF3L1 FAXDC2 CD96 COL9A2 HMGB2 S100G BBIP1 SLC36A2 NIPSNAP1 LDB3 USP54 GOLT1A SYTL3 GZMB KIT CPED1 OLFM4 FGA EMG1 HLA-DQA2 GATA5 RNFT1 MAPK13 JAK3 GDPD2 GALM KIF26B MYRF CPXM2 ANLN NAPSA ACSS2 BTBD16 SEC16B SSR4 GBP1 ADSS1 OSBPL1A TMEM101 GNA15 ACSBG1 MYBBP1A SLC34A3 UBALD2 MYZAP NCF4 LRRC61 RASL12 IL13RA2 GGACT PRTFDC1 NRTN PTPRCAP SEMA5A NOL7 ST3GAL1 TNNC2 CD37 CES1 WNT2B PLIN2 TFCP2L1 ERCC1 TRANK1 MASP2 ADRA2A PMS1 PIK3CD S100A14 DOCK2 HIC1 DHRS3 HPSE SPATA22 COBLL1 DIO2 ZFTA INSR RPL36AL AZIN2 PPP1R13L SH3GL1 KMT5C CD74 AP3S2 FAM114A2 ARSA SPINK4 PDK1 NOS3 TSPAN12 C1QTNF3 SERTAD2 RFX5 NPAS4 VAV1 YIPF1 WFIKKN2 TP53I13 RNF125 MYH1 OTUD3 WNT11 GADD45G MXD3 CORO1A GAREM1 THEM6 UBE2V2 PRF1 ANXA13 LRFN4 SLC12A2 IL2RG MT-ND3 STEAP4 AK6 SMIM14 A2M RASGRP2 EPHX2 B2M METTL3 HSD11B2 GSDMB MGAT3 HLA-A BCAN XPNPEP2 GNLY PLAGL2 POLDIP2 BMP5 IDH3B AHSG ARID3A CKAP2L MRPL18 GIMAP7 GJB1 FDX2 SLC5A12 ANAPC5 AGR2 CLDN2 RNF152 HTR1D FAIM MT-ND4L GDF5 NPAS2 HP AOC1 APOC3 UGT1A10 EIF4EBP1 CTPS1 ARHGAP25 FETUB CITED4 TFF3 TNNT3 SERPINC1 GPATCH3 CFAP70 OTC ZFP36 CCNB1 SDC4 CMYA5 TRARG1 SIRT7 ZBTB22 CD200 MAN1A1 PDE4C SLC39A10 HLA-G PNCK ZNF709 STXBP3 CXCL14 SHTN1 FAM184B ALG5 FRMD1 MATK SMPDL3A TP53INP1 THBS4 GALR2 NEK1 SORD TMT1A SHLD3 PLA2G6 CHDH CCNA2 ZNF597 PLOD1 ACSF2 PDX1 GBA3 MOGAT1 TAP2 MSLN DPT THTPA KNG1 GUF1 SIAE HMGCS2 USP21 EDN2 IFI44L FNIP2 HVCN1 ABCC2 RBM19 SH2D7 MATN2 NFATC4 SEC14L2 HEATR5A TEAD4 PARS2 CTRB1 VWCE KATNIP INSIG1 GIMD1 RBM24 LRFN3 FZD7 EVI2B HSPB1 DDX24 ZFP90 CDC23 NIPAL1 MUC1 NLRC5 SLC2A5 FABP2 RASGRP3 TICAM1 DGAT2 KIF18B MIMS1 CLPB ALS2CL SLC25A24 GPR146 ESF1 TEKT3 SLC30A10 ANGPTL4 NAALADL1 POLR2C GRB7 PLXNB1 HSPE1 E2F2 STYK1 NR2F6 ITSN2 TMEM176B RASSF2 CA9 ELOVL5 ZDHHC21 ZDHHC23 TNFAIP2 B4GALT3 IGFBP6 FBXW10B HOXA9 ERN2 MMRN1 MED4 AMN MELTF SCNN1A NIBAN2 BCO1 TNFRSF12A SLC25A42 SCML4 ADAP2 IRF4 KIF24 SLC9A2 POMGNT1 DRC1 XKR6 ALOX12 LAP3 INPP5J SUN1 RHOV THYN1 SULT1C4 HOXB9 HMCN2 WEE2 SLC16A5 PIM3 SETD6 FMO4 PBK SLC66A3 NT5E MDK SMARCA5 SPATS2L AKAP7 GRPEL1 BATF2 C4A BMX WDR25 ABCG8 PDE6A COA8 RELB P4HB AQP3 BST1 RALGDS PLXNA2 JAG1 TLCD4 CPNE6 PPOX TSKU GGH DUSP2 ENTPD2 TRAF2 OAS2 ANXA1 SLX4 GPR107 ABHD1 PI4K2A TUBG2 CENPA REG3G DGKQ PSMB1 MPZL2 RASL11B SHISA4 ITGB8 WDFY4 NOCT DRD5 ASCC1 CYP4F2 KHNYN MCM8 IL32 TGFB1 RNF128 NFIB TMEM145 PTGDR2 KCNE3 HNRNPH3 FOXN1 GIMAP1 TMED8 PTPRU PTGS2 SLC28A1 CUEDC2 CIAO2A F3 UBN2 CCK PLA2G15 CD53 ACSL5 SLC2A9 TIPE3 APIP RRAGD IL18BP SENP8 SPOCD1 IGF2 VMAC MESP2 ANKRD9 ABCA6 DOK3 ZMYM6 FKBP3 MAP3K5 MEA1 MRPL49 CKS1B ZNF274 GRAMD1B ATG9B FCAMR LRPAP1 TSPAN1 PAG1 CIART CD5 KRR1 OAS1 IFI6 GRAP DLL4 CD7 SLC66A1 ADGRB2 QPCT MTHFS ENO3 C1QTNF6 EXOC3L4 MECOM DRC4 KIF11 DEFA1 SMTNL2 SHPK PHYHIPL ALOX5 HOXC6 GGT1 IGSF23 GUCA2A PPP1R3C CYP27A1 KDELR3 RECK IL21R ZAP70 ITGA3 NAA20 TMEM61 SCARB1 CCN4 DGKD SPIB RMI2 VKORC1L1 UPP1 LAMB4 NFKBIZ PLCH1 CFAP157 RASAL3 GLA RPL22L1 JPT2 SLAMF6 ABCC12 PCYT2 CYP2J2 ALPI TRPV3 PPIC ADSS2 DNAJB2 TSC22D3 ALOX15 IMMP2L CBLN3 NR0B2 VENTX LPCAT3 FGR C9 DCDC2 NEIL2 PDCD4 HOGA1 CYB5R5 ZNF593 FAM135A WRAP73 B3GNT3 TRIP11 IKBKE RELT RBP2 TRAF4 MFAP5 FMOD SP4 PIF1 CARMIL2 MFAP3 LUM DNAJC28 CSTA SLC40A1 KCTD21 F11R IRAG2 ZNF256 ALDH1A1 IFNAR2 SCNN1B SERTAD1 FGD2 SURF4 ASL CTSS ACTA2 PSMB8 FOXF2 BMP1 TIPE2 PAQR9 PDE7B DNAJC17 EPOP SYNPO IRAK2 FRMD5 FCHO1 ADIPOR2 CD79B TM4SF4 RIN1 HLA-DMB LAD1 GJB3 ZNF385A COL4A3 TFRC RHPN2 CEBPD SLC2A7 IL10RA SLC17A4 RTN2 FRZB APPL1 C2CD2L GSTA2 CCNE2 SACK1H OTUB2 ARV1 XYLB SEMA4C PRSS56 RNF186 TEF ACHE DMRTA1 ENOPH1 CD6 ATP2C2 MYPOP CNDP1 RUNDC3B TMC7 SPNS2 KIAA0930 SIGLEC14 PTGIS SLC1A1 MT-CO2 SBNO2 CLIC3 UGT1A1 FOS DAPK2 UNC5B MCM2 LSS SLC4A4 EIF4EBP3 MLIP MYOM1 SLC67A2 SLC22A13 ID3 PRDM16 TMEM184A ENTPD8 ENPEP TXNIP GKN2 ALDOB FAM89B ZNF782 SEMA4A DNTTIP2 TMTC4 NR4A1 HLA-C ESM1 MAT2A NPC1L1 MPIG6B UNC13D IFIT1 CST3 HILPDA TMEM140 TRAF3 FGB EVL PHLDB3 ALAD NHERF4 GRIN1 SLC35H1 ATG16L2 BRIX1 CLDN8 SLC47A1 VGF PPP1R16A TRIM45 NUFIP1 TMEM253 HPGD RELN GATA4 CSF1 NABP1 MYC TMCC1 SNTA1 ABCA9 ITGAD IFI27L2 TIGD6 FKBP5 TRMT6 ITIH3 LIMD2 WDR48 SLC39A4 BTC SNRPC CTU2 H1-3 BIRC3 LPCAT2 AQP7 RBM20 GJB5 MGAM2 HLA-DOB HAPLN4 SVEP1 ID1 OSBPL6 VNN2 ITPRIPL1 COL14A1 EFNB1 FNBP1 SFI1 GLTPD2 CDC37L1 SLC12A7 SNX21 CIDEA RHOBTB1 PMAIP1 ZC3H12A SAMD9L SATB2 ALG3 CKM POU2AF1 PANX1 GPR55 CREM RAB17 MEP1A IGFBP7 CTLA4 MUC13 ACCS BEND3 REP15 NUDT7 TMEM106A ALB IQANK1 TAP1 SFTPD UBA7 NSUN6 FCMR CTSW SFN ABCA8 CYP1B1 CCDC157 KNL1 TMEM106C ZCCHC3 OAF HIKESHI MUC2 RAB27B GLTP SOX6 PIK3R5 MANSC1 CAPN2 NOSTRIN MAP3K21 SAT1 AMY2A TPD52L2 LAT2 VAT1 GC CHST6 MFSD2A MESP1 ZSWIM1 RBM14 APCDD1 CEP128 MPST TIMELESS KLHDC9 GLI2 DUSP8 EBAG9 CSRNP1 ARG2 CENPM GARIN1B IFFO2 GPC1 CLIP2 CD180 UBAP1L SMPD3 UGT1A3 DHRS9 POC5 CHPF2 ST14 ARHGAP30 LRIF1 SLC25A22 CDT1 LY6D SEC22C GOT1 IFIH1 BAD NAIF1 SREBF1 IL12RB1 CCKAR PLA2G7 PTGES3 AHDC1 GINS3 ACE GPD1 ADAMTSL5 ORMDL3 GPRC5C RFC2 SLC7A4 NEURL3 CBLC FRAT1 ISG15 SNED1 PHLDA1 HSPB7 AURKB ISX MISP3 IZUMO4 CTSL TF ARL14 NID2 TYW5 SLC23A1 SLC25A5 KRT7 FTH1 CLDN5 ACY3 UHRF1 TCN2 SIK1 PSTPIP2 ATOSA TOP2A CCDC166 DIO1 LYZ A1CF GBP5 CXCL16 FOSB PDZK1IP1 UGT2A1 KCNAB2 MMD MORN1 ABCD1 SPSB4 RNPC3 RRM2 PARVG URAD CPO QPRT PSTPIP1 ITGB2 LPGAT1 MOGAT2 ARHGAP10 LRAT LRRC37A2 ZNRF2 ESRP1 FDX1 SLC39A5 HCST PLPP6 FKBP4 TST TMC4 ABCC5 METTL27 SYCP3 ST6GALNAC1 PLEKHN1 PLA2G2D SSH2 TMEM209 CHKA SUCLG2 CPE COA6 GPATCH11 ADGRF1 MEST ALPK3 MAP10 HSPA8 CLK1 IL4R SLC30A2 DND1 PPP1R14A PM20D1 MKI67 CYGB CS G6PC1 POLR3E OSBPL3 IGFBP2 PMPCB SLC18B1 MAP2K2 PCSK7 CSMD1 DBP HLA-B IFI30 CHID1 MRPS35 MSX2 RARRES2 SPP1 ZNF711 DYRK1B IER5L EPHA2 CEP290 TSEN34 GALNT6 P2RY2 TNFRSF8 ATOX1 TNFRSF14 ADGRG6 PLXNA1 CERS4 PSMB9 ABHD17B CLDN4 FHOD1 KCNF1 TMEM86B MTMR11 MYB SGPL1 MYO1G ENPP3 PHOSPHO1 SAMD15 SLC35G1 PRXL2A SLC52A2 PYGL JMJD8 NME6 FBXL7 HHIP SHROOM1 IL17RE CYP4X1 CDR2 ZBP1 CD36 WASHC3 DHX58 ALDH18A1 STOML1 GCHFR SLC25A34 MTTP MTUS1 GIP SLC25A4 PROM1 CEP162 CYP2S1 FOXS1 IL33 PNLIPRP2 C2CD4B PIM2 EFHB KIF21B PI16 SLC5A4 NCAPG UCHL5 ACVR1B LPCAT4 KIF4A HLA-DQB1 B4GALT1 RSAD2 MCM4 UBE2QL1 APBB3 SPICE1 KCNK10 MYOM3 MT-CYB SERPINE1 CASP2 CYCS PCDH18 GIMAP8 LY86 KLHL6 APOH MT-CO3 SMPD2 PPP1R1B IL33R HBEGF SETD7 IGF2BP3 PLOD2 ASAH2 GAL RIMKLB SLC22A5 MTA1 C10orf143 LTB COL1A2 FAM180A SLC27A2 DDIT3 RBMS1 TET2 AP1M2 ERAP1 IL27RA AGMO ADGRD1 GOLM1 G2E3 IL17RC MBOAT7 MEP1B TMEM11 AGR3 ATP7B GIMAP6 ITGA6 TRIM68 ALAS1 SERPINA1 CR2 FAM151A SPECC1L CCDC90B CEACAM6 LPAR6 IL6R RPIA KARS1 CLTRN SSB CDC20 CCL21 CD40 MAFG CEACAM18 UCP3 SLC41A2 DACT3 PGPEP1 TMEM79 FCHSD1 MME NUAK2 CYP2U1 REEP6 EFNA1 TMEM252 MUC4 WDR3 MAP4K1 BUB1B TNNI2 CCNI2 OSGIN1 RAB30 HSPH1 YOD1 CCDC191 PPP6R2 MAP4K5 DAPK1 HOXC8 LCP2 SOWAHD DYNLT3 ADRB1 SLC19A3 CLDN23 DDIT4 BAMBI HIC2 AGBL2 EMP1 RPH3AL EDNRA C1QTNF4 MPDU1 PCDHGB5 CKMT1A UGDH NREP MGAT4A PSAT1 DNPEP XKR9 LMBR1L ATP6V1C2 MT-ATP6 CASP1 NFU1 TMEM170A C4BPA UGT2A3 CALR3 NFE2L3 HPX CCDC125 H2BC21 CDCA3 CLDN12 COL16A1 RAP2A DDC ZNF502 CYS1 TNS4 LMTK1 SAPCD2 TAF1D CARD11 EXOC6 SLC16A13 PTGR1 NTN4 MGP SLC23A2 TPM4 FGD3 SLCO2A1 KLHL17 C1QTNF12 PLXDC1 APOA1 NQO1 UBE2L6 RASA4B PCK1 FSCN1 PDLIM1 ACLY B4GALNT4 SUSD2 SLC36A4 NDST1 CTH ADA2 IGFLR1 TIMM29 CCNF CLEC2D GATM TCF7 HLA-DMA TAF13 KCNK5 TBC1D4 LAT CYP2C18 BIRC5 THEMIS2 CYP1A1 ID2 HELZ2 PNKD MAFF ACAD11 ARPC1B C3orf85 RRS1 CX3CL1 LARGE2 OGFR CFAP97 UPB1 WWOX HYKK ERBB3 CAMLG TMEM231 GSTM4 CSTF2T PIK3AP1 KTN1 SGK2 ANKRD2 SYK SLFN11 TIGD7 LBP RGCC CFI STARD3 MYRFL F13B RGS13 GSTT2B CD79A AHNAK2 NGEF HES4 NR1D1 DPYD ACOT11 FAM3D GPA33 SLC37A2 SPRED3 TKT CPS1 TMEM158 NT5DC2 CDO1 RASGEF1B OASL CSNK1E IFI44 PDE7A HSPA12A CASP14 FAM78A METTL23 EFNA2 LITAF MYL11 DUT TMEM65 UBFD1 CYP1A2 MT-ND4 TNFRSF11A SULT1B1 CCDC51 KCNN4 FMNL3 APOL6 CBX4 CD22 PLA2G12B DDHD2 ALG6 FFAR4 SULT2B1 NUDT12 TM4SF5 RXFP3 SOAT2 CDC14A AIMP2 MED23 JPH1 GDPD1 ABHD6 CCDC91 SHCBP1 CCDC180 DRD2 RMI1 MYBL2 SDR39U1 CDCA2 CKAP2 SDK2 PAPLN FOSL1 ASPRV1 PLSCR3 CCL16 PLA2G4F HLA-DRB1 HABP2 CA3 RASSF8 GPR17 KCTD18 SEMA3C SLC5A9 TMEM229B TPRN CARD10 ARRDC4 CD34 TRPM6 CYP2W1 OSBPL5 GSDME KHK SLC35E2B UBD CGREF1 PTPN21 RGS19 CHRDL1 SLC29A3 CCNB2 SLC46A1 TRIM25 ABCG5 CDCA8 LYPLA1 MXRA5 WIPF3 CASP10 MTHFD2 NAB2 PSME2 SIDT2 DGAT1 TSPY1 FMO2 HERC4 CHIT1 RGN FBXO45 ORC1 SLC13A1 DHCR24 TEX264 PLA2G2A MX1 PFKFB4 CXCR4 TRIM38 PCOLCE KCNRG ABHD2 PPIL6 CILP SAMD12 MKRN2 ACTN2 CHGA TESC SMIM24 CPLANE2 FAM107B LSM4 SLC5A5 ANGPTL6 TMEM80 LAMB3 RBM11 MYBL1 UBE2C CAMKK1 TMEM120A PAX5 SCNN1G DRAM1 MFGE8 MPZL3 ITGB6 SHF ANO7 SLC35A1 BAIAP2L2 AHCYL2 NRIP3 FGF19 CIITA ATOH8 FCGR2B DENND11 HOXA7 ING3 LYVE1 ARSD ASTE1 CLDND2 SYT8 STOX1 EDN1 HNF1B LFNG DUSP6 BOK PDE6G ZNF608 IP6K2 ANXA3 PIEZO2 ABI3 EFNA3 SERPINF2 RFLNA CREB3L2 AADAC CAPG XRCC5 ADAMDEC1 RGS18 ATOH1 PTPRH CYP11A1 ADAM7 GLT1D1 KLF5 HBB PUS10 TARS3 ISG20 MXD1 PEX11G PKMYT1 TM6SF2 CCN1 TESPA1 LGR4 SIRT6 CFTR IRF5 CCDC14 CHRND ZNFX1 THEM4 TMIGD1 MNX1 CCDC88B ZMYND15 FGD6 LIPA RNF122 MAX POSTN BEST2 KCTD6 RUVBL2 CSRP2 BCL3 SIAH2 DCK FAM222A IER3 MYO5C RORC RFT1 CACNA1D SERTAD3 GALNT5 DACT1 AQP10 TMEM37 ANGPT1 GDF9 KLF15 SLC22A7 ELF4 SLC27A4 TMEM184B RUBCNL BGN LPIN2 MLN JPH4 AFG2B CCL25 UGT2A2 USP18 RXFP4 NUCB1 EGR1 CERS6 ITIH5 PRG4 L3MBTL4 ANO2 MUC5B ABRACL PCTP ARHGAP4 ACP5 SHB GXYLT1 CD3D OTOP3 H2AX RGS14 PLK2 VAV2 CA14 CPT1B IRF8 OBSCN GPRIN3 GPR18 ELP5 NFKBIA HIP1 SLC35E4 REC8 PYDC1 PCNP NAF1 MALRD1 NUSAP1 INPP5B PCDHGB7 FA2H IFNLR1 PPP4R2 CA7 RTP3 FER1L6 SH3BP2 CLCA4 GPR162 DNAH3 S100A4 ZNF385C NGDN ZBTB16 ADCY7 RARS2 ZNF740 TESK2 CHRM1 NPHP3 SLAMF1 SH3BP1
